Paper: PMC11653714 (part 2 of 2)
Source: Rummagene, which extracts columns of genes from supplementary tables. Genes are given as human symbols even where the study used another organism, and not in the table's order.

Column: ADVS-11-2407137-s001.xlsx-Table_S15-Table_S15
Genes (839): ABCA5, ABHD14A, ABLIM1, ABLIM3, ABRACL, ACAT2, ACLY, ACOT7, ACSL4, ACTB, ACTG1, ACTR3B, ADCY1, ADGRB3, ADGRL3, ADISSP, ADRA2A, AFAP1, AHCY, AKAP12, AKR1C1, AKR1C2, AKT3, ANK2, ANKRD50, ANKS1B, AP1S1, AP1S2, AP2B1, AP2S1, APBB1, APBB2, APLP1, APLP2, APOO, APP, ARAP2, ARF3, ARFGEF3, ARGLU1, ARHGAP44, ARHGDIB, ARID5B, ARL10, ARL17A, ARL17B, ARL2, ARL4A, ARMH4, ARPC2, ARPC5, ARPP21, ASAH1, ASAP1, ASH1L, ATAT1, ATF4, ATOX1, ATP1B1, ATP1B3, ATP2B1, ATP5F1A, ATP5F1C, ATP5F1D, ATP5F1E, ATP5MC1, ATP5MC3, ATP5ME, ATP5MF, ATP5MG, ATP5MK, ATP5PB, ATP5PD, ATP5PO, ATP6AP2, ATP6V1B2, ATP8A1, ATP9A, ATXN7L3B, B3GALT1, B3GALT2, B4GALT5, BACH2, BAIAP2, BASP1, BBLN, BCAP29, BCL11B, BCL2, BHLHE22, BLCAP, BLVRB, BRINP1, BTF3, BZW2, C12orf57, C14orf132, C1orf21, CACNG3, CACNG8, CADM2, CALB1, CALM1, CALM2, CALN1, CAMK2B, CAMK2D, CAMK4, CAMKK2, CAMKV, CAV1, CCBE1, CCDC112, CCDC144A, CCDC184, CCDC50, CCNB1IP1, CCNI, CCSAP, CCSER1, CCT8, CD24, CD63, CDC37L1, CDC40, CDC42BPA, CDC42EP3, CDH10, CDH13, CDH8, CDK14, CDK16, CDK19, CDK5R1, CDKL2, CDKN2D, CENPW, CEP126, CETN2, CFL1, CHCHD6, CHD3, CHGA, CHML, CHST1, CIDEA, CISD1, CMC2, CNIH2, CNR1, CNTN3, CNTNAP2, COMMD2, COPS9, COX4I1, COX6A1, COX6B1, COX6C, COX7B, COX7C, COX8A, CPLX2, CPNE8, CPVL, CRIP2, CRMP1, CSMD3, CSPG5, CSRNP3, CSRP2, CTNNA2, CTNNBL1, CXXC4, CYCS, CYP26A1, DAAM1, DAB1, DAP, DBI, DCLK1, DCTPP1, DCX, DDAH2, DDX17, DEF8, DHCR24, DHCR7, DIP2A, DLC1, DLG1, DMD, DNAAF4, DNAJB6, DNER, DNM3, DOCK9, DOK5, DOK6, DOP1B, DPCD, DPF1, DPP10, DPP6, DPYSL2, DPYSL3, DRAXIN, DST, DUSP14, DUSP26, DUSP4, DYNC1I1, DYNLRB1, EBP, EDIL3, EEF1A1, EEF1B2, EEF1D, EEF2, EFR3B, EI24, EIF3A, EIF3D, EIF3E, EIF3F, EIF3H, EIF3K, EIF3L, EIF4B, EIF4G2, ELAVL3, ELAVL4, ELMOD1, ELOB, ELOVL6, EML4, ENC1, ENO2, EPB41L2, EPB41L3, EPB41L4A, EPCAM, EPHA5, EPHB1, EPS8, ERG28, ERGIC3, ERICH1, ERICH3, ETS2, ETV1, F12, FAAP20, FABP3, FABP7, FADS2, FAM124A, FAM13C, FAM184A, FAM241B, FAM3C, FAM78B, FAM81A, FANCL, FARP1, FASN, FAT3, FAU, FBL, FBXW7, FDFT1, FDPS, FEZF2, FGD4, FGF12, FIBP, FKBP1B, FKBP2, FKBP8, FLRT2, FMNL2, FOXP1, FOXP2, FRMD4A, FTH1, FUNDC2, FUT9, G3BP2, GABRA2, GABRA5, GABRB2, GABRB3, GALNT2, GAP43, GAPDH, GARNL3, GARRE1, GAS7, GCSH, GDAP1L1, GDI1, GLCE, GLG1, GLRA2, GNAI2, GNAL, GNAS, GNAZ, GNB1, GNB4, GNB5, GNG3, GNG4, GPC2, GPR22, GRIA2, GRID2, GRIK2, GRIK3, GRK3, GRM3, GRM5, GSTP1, GTF3A, GUCY1A1, GUCY1B1, GUK1, H1-0, H2AC25, H2AJ, H3-3B, H4C3, HAGH, HCFC1R1, HEBP2, HES6, HEY1, HIGD2A, HINT1, HMGB3, HMGCR, HMGCS1, HMGN2, HMGN5, HNRNPA1, HP1BP3, HPCA, HS3ST4, HS6ST3, HSBP1, HSD17B10, HYCC1, ID2, IDH1, IDI1, IDS, IGBP1, IGFBP2, IGFBP5, IMPDH2, INA, INAFM1, INSIG1, INTS10, IRF2BP2, IRS2, ITM2A, ITSN1, IVNS1ABP, JARID2, JAZF1, JMJD1C, JPT1, JUN, KALRN, KBTBD11, KCNJ6, KCNMA1, KCNV1, KHDRBS2, KHDRBS3, KIAA0930, KIF1A, KIF21A, KIF26A, KIF3B, KIRREL3, KLC1, KLF6, KLHL14, KLHL32, KLHL5, KMT2C, KPNA2, KRT31, L3MBTL3, LAPTM4A, LCORL, LDB2, LDHB, LHFPL6, LIMCH1, LINGO1, LMO3, LMO4, LPL, LRATD1, LRP1B, LRRC4C, LRRIQ1, LRRN3, LRRTM1, LSAMP, LUZP2, LYPD1, LYRM4, LZTS1, MACROD2, MAGI1, MAGI3, MAP1A, MAP1B, MAP1LC3A, MAP4, MAP4K4, MAPK10, MAPT, MARCHF3, MARCKSL1, MARK1, MAST4, MCRIP1, MEF2A, MEF2C, MEIS2, MGAT4C, MGAT5, MGST3, MICOS10, MICOS13, MICU1, MIEN1, MLLT11, MN1, MORN2, MPPED2, MRPL40, MRPL41, MRPS21, MRPS6, MSMO1, MTCH1, MTCH2, MTURN, MVD, MYL12B, MYL6, MYO16, MYO5A, NACA, NBEA, NCAM1, NCAM2, NCAN, NCKAP5, NDRG4, NDUFA1, NDUFA13, NDUFB1, NDUFB2, NDUFS8, NECAB1, NEDD8, NEFL, NEFM, NEGR1, NEUROD1, NEUROD6, NFIA, NFIB, NGEF, NHP2, NHSL1, NICOL1, NKAIN2, NKAIN3, NLGN1, NMT2, NNAT, NOP53, NOS1AP, NPM3, NPR3, NPY1R, NR2F1, NR4A2, NRCAM, NREP, NRG1, NRSN1, NRXN1, NSF, NSG1, NSG2, NTAQ1, NTM, NUAK1, NUDT1, NUDT14, NUDT3, NUMB, NWD2, NXPH3, OAZ1, OAZ2, OCIAD2, OLFM1, OLFM3, OPCML, OSBPL1A, OST4, OTOR, PABPC1, PAK3, PALM2AKAP2, PALMD, PAPPA2, PBX1, PCBP1, PCDH10, PCDH11X, PCDH11Y, PCDH17, PCDH19, PCDH7, PCMTD1, PCP4, PCSK1N, PCSK2, PDCD4, PDE1A, PDZD2, PDZD4, PEG10, PEG3, PELI1, PEX5L, PFDN5, PGK1, PHACTR3, PHPT1, PHYHIPL, PIAS1, PID1, PJA2, PKP4, PLEKHA5, PLK2, PLPPR1, PLXDC2, PLXNA1, PLXNA2, PMVK, PNCK, PNMA8B, POLR1D, POLR2I, POLR3GL, POU3F1, POU3F2, POU3F3, PPA1, PPFIBP1, PPIA, PPM1L, PPP1R14C, PPP1R1B, PPP2R1A, PPP2R2B, PPP2R2C, PPP2R3A, PRDX5, PRELID1, PRICKLE2, PRKAA2, PRKACB, PRKCB, PRPF38B, PRXL2A, PSD3, PSMA7, PSMD1, PSMD14, PTCHD1, PTN, PTP4A1, PTPN2, PTPRF, PTPRK, PTPRO, PTPRZ1, PUS7L, R3HDM1, RAB11A, RAB3A, RABEP1, RAC3, RACK1, RAI14, RALB, RALY, RALYL, RAP1GDS1, RAPGEF5, RASL11B, RASSF2, RBM3, RBP1, RBPJ, RBX1, REC8, REEP1, RELN, RFX3, RGMA, RGS6, RIC3, RIMS1, RIT2, RND3, RNF152, ROGDI, RORB, RPRM, RSPO3, RSU1, RTL8C, RTN1, RTN4, RTRAF, RUFY3, RUNX1T1, RYR2, S100A10, S100A6, SARAF, SATB1, SATB2, SCD, SCD5, SCG2, SCG3, SCN1A, SCN9A, SCRN1, SCUBE1, SDCBP, SDCCAG8, SEC11C, SEC61G, SEL1L3, SELENOM, SELENOW, SEMA3A, SEMA3C, SEMA3E, SEMA6A, SEPTIN3, SEPTIN7, SERF2, SERPINE2, SERPINI1, SET, SEZ6L, SGIP1, SH3BGRL, SH3BGRL3, SH3GL2, SH3GL3, SHOC2, SIPA1L1, SIPA1L2, SLC17A7, SLC1A1, SLC25A11, SLC25A23, SLC25A6, SLC35F1, SLC35G1, SLC44A1, SLC4A7, SLC8A1, SLIRP, SLIT1, SLITRK5, SLN, SMAP1, SMARCA2, SMCO4, SMIM20, SMS, SNAP25, SNCA, SNX7, SOCS2, SOSTDC1, SOX11, SOX4, SOX5, SPECC1, SPHKAP, SPINT2, SPOP, SQLE, SRD5A1, SREBF2, SRGAP1, SRGAP3, SRI, SRP9, SRPK1, SRRM4, SSBP2, SSR2, SSR4, SSTR2, ST18, ST6GALNAC5, ST8SIA1, ST8SIA2, STMN2, STMN4, STT3B, STUM, STX7, SUB1, SULF2, SULT4A1, SYBU, SYNPR, SYT1, SYT4, TAFA1, TANK, TBCA, TBCB, TBCC, TBR1, TCF4, TENM2, TET2, THSD7A, TIAM2, TIMM17A, TIMP2, TKT, TLE3, TLE4, TLN2, TM7SF2, TMA7, TMEFF2, TMEM120A, TMEM132B, TMEM160, TMEM178A, TMEM35A, TMEM70, TMPO, TMSB10, TMSB15A, TMSB4X, TOMM7, TOX, TP53I11, TPGS2, TPM3, TPT1, TRAPPC1, TRAPPC4, TRIB2, TRIM2, TRIR, TRPM3, TSHZ3, TSPAN13, TSPAN14, TSPAN5, TSPO, TSPYL4, TSTD1, TTC9B, TUBA1A, TUBA1B, TUBB, TUBB2A, TUBB2B, TUBB4A, TXN, TXNIP, UBA52, UBE2E3, UBE2L6, UBE2QL1, UBL5, UBXN1, UCHL1, UFC1, ULK3, UNC13C, UQCR11, USP46, UXT, VAMP2, VAT1, VCAN, VDAC1, VIM, VPS41, VSTM2L, VWC2, WASF1, WFDC2, WIPF3, WNT7B, WSB2, XKR4, YBX1, YWHAB, YWHAG, YWHAH, YWHAZ, ZBTB18, ZEB2, ZFHX3, ZFPM2, ZMYND8, ZNF385D, ZNF580, ZNF704

Column: ADVS-11-2407137-s001.xlsx-Table_S16-Table_S16
Genes (45): ARHGAP11B, ARHGEF35, BOLA2, C15orf40, CD8B2, CHRFAM7A, DHRS4L2, GOLGA6L9, GOLGA8A, GOLGA8B, GPHRB, GTF2H2C, GTF2IRD2B, HYDIN, LRRC37A2, LRRC37B, NBPF1, NBPF10, NBPF14, NBPF15, NBPF8, NBPF9, NOTCH2NLA, NOTCH2NLB, NOTCH2NLC, NOTCH2NLR, NPIPA5, NPIPB3, NPIPB5, PMS2, POLR2J3, POTEE, POTEJ, PTPN20, RAMAC, RASA4B, RUMY2, RUMY3, RUMY4, SLX1B, SMN2, SRGAP2B, SRGAP2C, ZNF492, ZNG1F

Column: ADVS-11-2407137-s001.xlsx-Table_S17-Table_S17
Genes (34): ARHGAP11B, ARHGEF35, BOLA2, C15orf40, CHRFAM7A, DHRS4L2, GOLGA6L9, GOLGA8A, GOLGA8B, GPHRB, GTF2H2C, GTF2IRD2B, LRRC37A2, LRRC37B, NBPF1, NBPF10, NBPF14, NBPF15, NBPF9, NPIPA5, NPIPB5, POLR2J3, POTEE, PTPN20, RAMAC, RASA4B, RUMY2, RUMY3, RUMY4, SLX1B, SMN2, SRGAP2B, SRGAP2C, ZNF492

Column: ADVS-11-2407137-s001.xlsx-Table_S18-Table_S18
Genes (36): ARHGAP11B, ARHGEF35, BOLA2, C15orf40, CHRFAM7A, DHRS4L2, GOLGA6L9, GOLGA8A, GOLGA8B, GPHRB, GTF2H2C, GTF2IRD2B, LRRC37A2, LRRC37B, NBPF1, NBPF10, NBPF14, NBPF15, NBPF9, NPIPA5, NPIPB3, NPIPB5, POLR2J3, POTEE, POTEJ, PTPN20, RAMAC, RASA4B, RUMY2, RUMY3, RUMY4, SLX1B, SMN2, SRGAP2B, SRGAP2C, ZNF492

Column: ADVS-11-2407137-s001.xlsx-Table_S19-Table_S19; ADVS-11-2407137-s001.xlsx-Table_S20-Table_S20; ADVS-11-2407137-s001.xlsx-Table_S40-Table_S40
Genes (35): ARHGAP11B, ARHGEF35, BOLA2, C15orf40, CHRFAM7A, DHRS4L2, GOLGA6L9, GOLGA8A, GOLGA8B, GPHRB, GTF2H2C, GTF2IRD2B, LRRC37A2, LRRC37B, NBPF1, NBPF10, NBPF14, NBPF15, NBPF9, NPIPA5, NPIPB3, NPIPB5, POLR2J3, POTEE, PTPN20, RAMAC, RASA4B, RUMY2, RUMY3, RUMY4, SLX1B, SMN2, SRGAP2B, SRGAP2C, ZNF492

Column: ADVS-11-2407137-s001.xlsx-Table_S21-Table_S21
Genes (107): ACAN, ATRN, BCAN, BGN, BMP3, BMPER, CD248, CHPF, CHSY3, CNTN4, COCH, COL11A1, COL11A2, COL12A1, COL15A1, COL16A1, COL17A1, COL18A1, COL1A1, COL1A2, COL22A1, COL24A1, COL28A1, COL2A1, COL3A1, COL4A1, COL4A2, COL4A6, COL5A2, COL5A3, COL8A1, COL9A3, COLQ, CRELD1, DCN, ECM1, EREG, FBLN2, FBLN5, FGF12, FGF18, FGF5, FGF9, GDF1, GDF5, HAPLN1, HAPLN4, HS2ST1, HS6ST1, IGF2, INHA, INHBA, ITGA1, ITGA10, ITGA3, ITGA5, ITGB5, LAMA1, LAMA3, LAMA5, LAMB1, LAMB2, LAMB4, LAMC2, LGALS3, LGALS8, LGALSL, LTBP1, LTBP4, LUM, MATN2, MEGF10, MEGF6, MEGF8, MFAP1, MSTN, NCAN, NDST1, NDST2, NTN1, NTN3, NTN4, NTNG1, PDGFA, PDGFB, PDGFC, PDGFRA, PRELP, RELN, SCUBE3, SPARC, SPARCL1, SPOCK1, SPOCK2, ST3GAL2, SULF1, SULT1B1, SULT1C2, SULT1C4, SUSD1, TGFA, TGFB3, TMEFF2, VCAN, VEGFC, VIT, VWF

Column: ADVS-11-2407137-s001.xlsx-Table_S21-108_reported_original_ECM_genes_and_103_ECM_genes_expressed_in_NPCs_and_neuron_subclusters_in_the_GW20_cortex
Genes (102): ACAN, ATRN, BCAN, BGN, BMP3, BMPER, CD248, CHPF, CHSY3, CNTN4, COCH, COL11A1, COL11A2, COL12A1, COL15A1, COL16A1, COL18A1, COL1A1, COL1A2, COL22A1, COL24A1, COL28A1, COL3A1, COL4A1, COL4A2, COL4A6, COL5A2, COL5A3, COL8A1, COL9A3, COLQ, CRELD1, DCN, ECM1, EREG, FBLN2, FBLN5, FGF12, FGF18, FGF5, FGF9, GDF5, HAPLN1, HAPLN4, HS2ST1, HS6ST1, IGF2, INHA, INHBA, ITGA1, ITGA10, ITGA3, ITGA5, ITGB5, LAMA1, LAMA3, LAMA5, LAMB1, LAMB2, LAMB4, LAMC2, LGALS3, LGALS8, LGALSL, LTBP1, LTBP4, LUM, MATN2, MEGF10, MEGF6, MEGF8, MFAP1, MSTN, NCAN, NDST1, NDST2, NTN1, NTN4, NTNG1, PDGFA, PDGFB, PDGFC, PDGFRA, PRELP, RELN, SCUBE3, SPARC, SPARCL1, SPOCK1, SPOCK2, ST3GAL2, SULF1, SULT1B1, SULT1C2, SULT1C4, SUSD1, TGFA, TGFB3, TMEFF2, VCAN, VEGFC, VWF

Column: ADVS-11-2407137-s001.xlsx-Table_S22-Table_S22
Genes (102): ACAN, ATRN, BCAN, BGN, BMP3, BMPER, CD248, CHPF, CHSY3, CNTN4, COCH, COL11A1, COL11A2, COL12A1, COL15A1, COL16A1, COL17A1, COL18A1, COL1A1, COL1A2, COL21A1, COL22A1, COL24A1, COL28A1, COL2A1, COL3A1, COL4A1, COL4A2, COL4A6, COL5A2, COL5A3, COL8A1, COL9A3, COLQ, CRELD1, DCN, ECM1, EREG, FBLN2, FBLN5, FGF12, FGF18, FGF9, GDF5, HAPLN1, HAPLN4, HS2ST1, HS6ST1, IGF2, INHBA, ITGA1, ITGA10, ITGA3, ITGA5, ITGB5, LAMA1, LAMA3, LAMA5, LAMB1, LAMB2, LAMB4, LAMC2, LGALS3, LGALS8, LGALSL, LTBP1, LTBP4, LUM, MATN2, MEGF10, MEGF6, MEGF8, MFAP1, MSTN, NCAN, NDST1, NDST2, NTN1, NTN4, NTNG1, PDGFA, PDGFB, PDGFC, PDGFRA, PRELP, RELN, SCUBE3, SPARC, SPARCL1, SPOCK1, SPOCK2, ST3GAL2, SULF1, SULT1B1, SULT1C2, SULT1C4, SUSD1, TGFB3, TMEFF2, VCAN, VEGFC, VWF

Column: ADVS-11-2407137-s001.xlsx-Table_S23-Table_S23
Genes (100): ATRN, BCAN, BGN, BMP3, BMPER, CD248, CHPF, CHSY3, CNTN4, COCH, COL11A1, COL11A2, COL12A1, COL15A1, COL16A1, COL18A1, COL1A1, COL1A2, COL21A1, COL22A1, COL28A1, COL3A1, COL4A1, COL4A2, COL4A6, COL5A2, COL5A3, COL8A1, COL9A3, COLQ, CRELD1, DCN, ECM1, EREG, FBLN2, FBLN5, FGF12, FGF18, FGF5, FGF9, GDF5, HAPLN1, HAPLN4, HS2ST1, HS6ST1, IGF2, INHA, INHBA, ITGA1, ITGA10, ITGA3, ITGA5, ITGB5, LAMA1, LAMA3, LAMA5, LAMB1, LAMB2, LAMC2, LGALS3, LGALS8, LGALSL, LTBP1, LTBP4, LUM, MATN2, MEGF10, MEGF6, MEGF8, MFAP1, MSTN, NCAN, NDST1, NDST2, NTN1, NTN4, NTNG1, PDGFA, PDGFB, PDGFC, PDGFRA, PRELP, RELN, SCUBE3, SPARC, SPARCL1, SPOCK1, SPOCK2, ST3GAL2, SULF1, SULT1B1, SULT1C2, SULT1C4, SUSD1, TGFA, TGFB3, TMEFF2, VCAN, VEGFC, VWF

Column: ADVS-11-2407137-s001.xlsx-Table_S24-Table_S24
Genes (105): ACAN, ATRN, BCAN, BGN, BMP3, BMPER, CD248, CHPF, CHSY3, CNTN4, COCH, COL11A1, COL11A2, COL12A1, COL15A1, COL16A1, COL17A1, COL18A1, COL1A1, COL1A2, COL21A1, COL22A1, COL24A1, COL28A1, COL2A1, COL3A1, COL4A1, COL4A2, COL4A6, COL5A2, COL5A3, COL8A1, COL9A3, COLQ, CRELD1, DCN, ECM1, EREG, FBLN2, FBLN5, FGF12, FGF18, FGF5, FGF9, GDF5, HAPLN1, HAPLN4, HS2ST1, HS6ST1, IGF2, INHA, INHBA, ITGA1, ITGA10, ITGA3, ITGA5, ITGB5, LAMA1, LAMA3, LAMA5, LAMB1, LAMB2, LAMB4, LAMC2, LGALS3, LGALS8, LGALSL, LTBP1, LTBP4, LUM, MATN2, MEGF10, MEGF6, MEGF8, MFAP1, MSTN, NCAN, NDST1, NDST2, NTN1, NTN4, NTNG1, PDGFA, PDGFB, PDGFC, PDGFRA, PRELP, RELN, SCUBE3, SPARC, SPARCL1, SPOCK1, SPOCK2, ST3GAL2, SULF1, SULT1B1, SULT1C2, SULT1C4, SUSD1, TGFA, TGFB3, TMEFF2, VCAN, VEGFC, VWF

Column: ADVS-11-2407137-s001.xlsx-Table_S25-Table_S25; ADVS-11-2407137-s001.xlsx-Table_S27-Table_S27; ADVS-11-2407137-s001.xlsx-Table_S28-Table_S28
Genes (103): ACAN, ATRN, BCAN, BGN, BMP3, BMPER, CD248, CHPF, CHSY3, CNTN4, COCH, COL11A1, COL11A2, COL12A1, COL15A1, COL16A1, COL18A1, COL1A1, COL1A2, COL21A1, COL22A1, COL24A1, COL28A1, COL3A1, COL4A1, COL4A2, COL4A6, COL5A2, COL5A3, COL8A1, COL9A3, COLQ, CRELD1, DCN, ECM1, EREG, FBLN2, FBLN5, FGF12, FGF18, FGF5, FGF9, GDF5, HAPLN1, HAPLN4, HS2ST1, HS6ST1, IGF2, INHA, INHBA, ITGA1, ITGA10, ITGA3, ITGA5, ITGB5, LAMA1, LAMA3, LAMA5, LAMB1, LAMB2, LAMB4, LAMC2, LGALS3, LGALS8, LGALSL, LTBP1, LTBP4, LUM, MATN2, MEGF10, MEGF6, MEGF8, MFAP1, MSTN, NCAN, NDST1, NDST2, NTN1, NTN4, NTNG1, PDGFA, PDGFB, PDGFC, PDGFRA, PRELP, RELN, SCUBE3, SPARC, SPARCL1, SPOCK1, SPOCK2, ST3GAL2, SULF1, SULT1B1, SULT1C2, SULT1C4, SUSD1, TGFA, TGFB3, TMEFF2, VCAN, VEGFC, VWF

Column: ADVS-11-2407137-s001.xlsx-Table_S26-Table_S26
Genes (44): ACAN, BGN, CD248, CHPF, CHSY3, CNTN4, COCH, COL11A2, COL1A2, COL22A1, COL28A1, COL4A2, COL5A3, COL8A1, COL9A3, COLQ, EREG, FBLN5, FGF12, FGF5, HAPLN1, HAPLN4, IGF2, INHBA, ITGA1, ITGA3, LAMA3, LAMB4, LAMC2, LGALS8, LUM, MEGF6, MSTN, NTN1, PDGFA, PDGFB, PDGFRA, PRELP, ST3GAL2, SULF1, SULT1B1, SULT1C2, SULT1C4, VWF

Column: ADVS-11-2407137-s001.xlsx-Table_S26-Unnamed_1
Genes (57): ATRN, BCAN, BMP3, COL11A1, COL12A1, COL15A1, COL16A1, COL17A1, COL18A1, COL1A1, COL24A1, COL3A1, COL4A6, COL5A2, CRELD1, DCN, ECM1, FBLN2, FGF18, FGF9, GDF1, GDF5, HS2ST1, HS6ST1, INHA, ITGA10, ITGA5, ITGB5, LAMA1, LAMA5, LAMB1, LAMB2, LGALS3, LGALSL, LTBP1, LTBP4, MEGF10, MEGF8, MFAP1, NDST1, NDST2, NTN3, NTN4, NTNG1, PDGFC, RELN, SCUBE3, SPARC, SPARCL1, SPOCK1, SPOCK2, SUSD1, TGFA, TGFB3, VCAN, VEGFC, VIT

Column: ADVS-11-2407137-s001.xlsx-Table_S26-Comparison_of_108_detected_ECM_genes_in_huamns_and_rodents
Genes (6): BMPER, COL2A1, COL4A1, MATN2, NCAN, TMEFF2

Column: ADVS-11-2407137-s001.xlsx-Table_S29-Table_S29
Genes (16): BCAN, CNTN4, COL11A1, COL9A3, FGF12, FGF9, INHBA, LGALS3, LGALS8, LGALSL, LTBP1, PDGFA, SPARC, SPARCL1, SPOCK1, TMEFF2

Column: ADVS-11-2407137-s001.xlsx-Table_S30-Table_S30; ADVS-11-2407137-s001.xlsx-Table_S31-Table_S31; ADVS-11-2407137-s001.xlsx-Table_S32-Table_S32; ADVS-11-2407137-s001.xlsx-Table_S33-Table_S33; ADVS-11-2407137-s001.xlsx-Table_S34-Table_S34
Genes (13): BMPER, COL12A1, COL15A1, COL21A1, CRELD1, FGF18, GDF5, ITGA3, LGALSL, NTN1, PDGFC, SCUBE3, SULF1

Column: ADVS-11-2407137-s001.xlsx-Table_S35-Table_S35; ADVS-11-2407137-s001.xlsx-Table_S36-Table_S36; ADVS-11-2407137-s001.xlsx-Table_S37-Table_S37; ADVS-11-2407137-s001.xlsx-Table_S38-Table_S38; ADVS-11-2407137-s001.xlsx-Table_S39-Table_S39
Genes (21): BCAN, COL11A1, COL22A1, COL3A1, COL4A6, COL5A2, COL5A3, EREG, FBLN5, HAPLN1, ITGB5, LAMA1, LAMA3, LAMB2, LGALS3, LTBP1, LUM, MEGF10, SPARC, SPARCL1, SPOCK2
